Paper: PMC13649433
Source: Rummagene, which extracts columns of genes from supplementary tables. Genes are given as human symbols even where the study used another organism, and not in the table's order.

Column: Table3.xlsx-Sheet1-id
Genes (84): ANKRD22 APOL6 ASPHD2 BATF2 BLK C1QB C2 CACNA1E CASP5 CD274 CEACAM1 CLEC4D CMPK2 CXCL10 DDX60 DHRS9 DTX3L EPSTI1 ETV7 FBXO6 FCGR1A GADD45G GBP1 GBP4 GBP5 GBP6 GK GRAMD1B HERC5 HP IDO1 IFI27 IFI35 IFI44 IFI44L IFI6 IFIT1 IFIT2 IFIT3 IFITM3 IGF2BP3 ISG15 LAP3 LHFPL2 LRRN3 LY6E MARCO MT2A MX1 MYOF NELL2 OAS1 OAS3 OASL OSBPL10 P2RY14 PARP14 PARP9 PLSCR1 PSTPIP2 RSAD2 RTP4 SAMD9L SCO2 SERPING1 SIGLEC16 SLAMF8 SLC26A8 SLC6A12 SMCO4 SOCS1 SPATS2L STAT1 TAP1 TCN2 TIMM10 TRIM22 TYMP VAMP5 VPS9D1 WARS1 XAF1 ZBP1 ZDHHC19

Column: Table4.xlsx-Sheet1-Gene
Genes (356): AAMDC ACOT9 ACTA2 ADAP2 AIG1 ALDH1A1 ANKFY1 ANKRD22 APH1B APOL6 ARL5B ASCL2 ASGR1 ASPHD2 ATG3 ATOX1 AZI2 BATF BATF2 BCAS2 BCL2L2 BHLHE40 BLVRA BRSK1 BST2 BTN3A1 BTN3A3 C12orf76 C1GALT1 C1QB C1QC C2 C21orf91 C3orf38 C5 CABIN1 CACNA1E CALCOCO2 CALHM6 CAMK2N1 CARD16 CCL8 CCNB2 CCR1 CCRL2 CD163 CD274 CD33 CD38 CD58 CDC20 CEACAM1 CFB CGAS CHMP2B CHMP5 CIITA CIMAP1B CLEC4A CMC2 CMPK2 CMTR1 CNDP2 CNIH4 CNNM3 COQ10A COX5B CPVL CTRL CUL1 CXCL10 CYBB CYSLTR1 DDIAS DDIT3 DDX60 DDX60L DENND1A DERA DESI1 DHRS9 DHX58 DNAJA1 DNAJC13 DPYSL2 DRAM1 DUSP3 DYNLT1 EIF2AK2 EIF4G3 ELMOD2 EMILIN2 EPB41L3 EPSTI1 ERI1 ERICH1 ERLIN1 ETV7 EVI2A FAM241A FAS FBXO6 FCER1G FCGR1A FCN1 FGL2 FIG4 FKBP15 FLVCR2 FRMD3 FZD2 GADD45B GADD45G GALM GBP1 GBP2 GBP3 GBP4 GBP5 GBP6 GCH1 GLA GLRX GNA15 GNS GPBAR1 GPR65 GPR84 GRAMD1B GRIN3A GSDMD GSTO1 HELZ2 HERC5 HERC6 HLA-DMA HLA-DMB HLA-DRA HLA-F IDH1 IDO1 IFI16 IFI27 IFI30 IFI35 IFI44 IFI44L IFI6 IFIH1 IFIT1 IFIT2 IFIT3 IFIT5 IFITM1 IFITM3 IGF2BP3 IGFLR1 IRF1 IRF7 IRF9 ISG15 ISG20 ITPRIPL2 JAK2 KAT6B KCNMB1 KIAA1958 KLF12 KLHDC8B KYNU LACTB LAMP3 LAMTOR2 LAP3 LGALS3BP LGALS9 LHFPL2 LMO2 LOXL3 LRP1 LY6E LY96 LYRM1 LYSMD2 MAFB MAP7 MARCO MEF2D MEGF6 MICB MICU1 MILR1 MOV10 MR1 MS4A6A MSRB2 MT1A MT1G MT2A MX1 MX2 MYOF NAGK NDUFB3 NETO2 NOD2 NPAT NPC2 NR1H3 NT5C3A NTNG2 NUDT16 OAS1 OAS2 OAS3 OASL OVGP1 P2RX7 P2RY14 PARP11 PARP12 PARP14 PARP9 PATL1 PCGF5 PIK3AP1 PIWIL4 PLAAT4 PLAC8 PLAUR PLSCR1 POLB PRELID1 PRR11 PRRG4 PSMA4 PSMB10 PSMB8 PSMB9 PSME1 PSME2 PSTPIP2 RAB20 RAB24 RAB8A RCAN3 REC8 RHOT1 RIGI RIN2 RIPK2 RIPK3 RMI2 RNF213 RRAS RSAD2 RTP4 RUBCN SAMD4A SAMD9 SAMD9L SAT1 SCARB2 SCIMP SCO2 SCPEP1 SECTM1 SERPINB8 SERPING1 SERTAD1 SESTD1 SFT2D1 SFT2D2 SIGLEC16 SLAMF8 SLC27A3 SLC2A6 SLC68A1 SLC6A12 SLC7A7 SLITRK4 SMARCD3 SMCO4 SNTB1 SNX20 SOCS1 SORT1 SP100 SP110 SP140 SPATS2L SPCS3 SPPL2A SPTLC2 SQOR SRBD1 STAB1 STAT1 STAT2 STK3 STN1 STYXL1 TAP1 TAP2 TAPBPL TBC1D2B TBC1D8 TBK1 TCN2 TDRD7 TENT5A TICAM2 TIFA TIMM10 TLE2 TLR7 TMC4 TMEM140 TMEM144 TMEM165 TMEM167A TMEM186 TMEM205 TMEM268 TNFAIP3 TNFAIP6 TNFSF10 TNFSF13 TNFSF13B TNS3 TOR1B TP53INP2 TRAFD1 TRIM22 TRIM38 TRIM5 TRIM56 TXNDC12 TYMP TYMS UNC93B1 USP18 VAMP3 VAMP5 VCPIP1 VPS9D1 VRK2 WARS1 WDFY1 XAF1 ZBP1 ZC3HAV1 ZFYVE26 ZNF23 ZNF350 ZNF684
